Gene lists read by software from the paper's tables and supplementary files (Rummagene). Names were converted to human gene symbols, whatever the organism studied; row order is not kept.

Genes (11): LMNA GAA CAPN3 CAV3 SGCA CPT2 CLCN1 MYOT DYSF ETFDH LAMA2
Column: main.nxml--Gene
Caption: Results/case descriptions (Table 1, **Table 2**)  Characteristics of the variants identified through whole exome sequencing (WES) in our cohortΑΝΟ5CAPN3CAV3CLCN1CPT2DYSFETFDHGAACRPPA (ISPD)LAMA2LMNAMT-TEMYOTSGCA

Paper: PMC7711282
